Paper: PMC4414811
Gene lists read by software from the paper's tables and supplementary files (Rummagene). Names were converted to human gene symbols, whatever the organism studied; row order is not kept.

Column: NIHMS666544-supplement-1.pdf-0-Closest_TF_TSS
Caption: **Supplementary Figs. 1-2**
Genes (6): TBX3, KLF5, FOXP4, SALL3, ZFP42, KLF2

Column: NIHMS666544-supplement-1.pdf-0-Gene_5_to_enhancer
Caption: **Supplementary Figs. 1-2**
Genes (5): KLF5, AP1M1, SALL3, ZFP42, FOXP4

Column: NIHMS666544-supplement-1.pdf-1-Closest_TF_TSS
Caption: **Supplementary Figs. 1-2**
Genes (5): SP5, ESRRB, ARID5B, KLF2, PLAGL1

Column: NIHMS666544-supplement-1.pdf-1-Gene_5_to_enhancer
Caption: **Supplementary Figs. 1-2**
Genes (5): MYO3B, ARID5B, PLAGL1, ESRRB, KLF2

Column: NIHMS666544-supplement-1.pdf-1-Gene_3_to_enhancer
Caption: **Supplementary Figs. 1-2**
Genes (5): EPS15L1, MYO3B, ARID5B, PLAGL1, ESRRB
